Paper: PMC3206919
Gene lists read by software from the paper's tables and supplementary files (Rummagene). Names were converted to human gene symbols, whatever the organism studied; row order is not kept.

Column: pone.0027138.s007.docx-0-Unnamed_0
Caption: detected by the complete mitogenome to collapse into a single taxon in the tree (**Table S5**)  Proportion of unique haplotypes detected by each gene for both datasets, alignment length and % similarity. Note that intraspecific sampling coverage is not equivalent between datasets so comparisons of the number of haplotypes for a given gene is not appropriate.(DOCX)  Click here for additional data file
Genes (13): MT-ND3 MT-ND4 MT-CO3 MT-ND4L MT-ND5 MT-ATP6 MT-ND1 MT-CO1 MT-ND2 MT-ND6 MT-CO2 MT-ATP8 MT-CYB

Column: pone.0027138.s005.docx-0-Unnamed_0
Caption: implemented in JMODELTEST v1.0 [44]. Best-fitting models according to the Bayesian Information Criterion (BIC) (**Table S3**)  Substitution models used according to the BIC. (DOCX)  Click here for additional data file
Genes (12): MT-CO2 MT-CYB MT-ND2 MT-ND1 MT-CO1 MT-ND3 MT-ND5 MT-ATP8 MT-ND4 MT-CO3 MT-ND4L MT-ATP6
